Source: Rummagene, which extracts columns of genes from supplementary tables. Genes are given as human symbols even where the study used another organism, and not in the table's order.

Genes (36): PIM1 IL1B PTGS2 SPP1 SOX9 SLC27A3 CXCL8 CSF2 CCL5 NCAM2 FOS MX1 DUSP10 SAT1 IFI44L IDO1 SNAI1 MMP3 PMAIP1 IL1A MMP1 CEBPD NFKBIZ TRAF1 TNFAIP6 C3 CXCL11 VEGFC CD274 KLF10 CSF3 CXCL5 VCAM1 BCL2A1 NR4A2 GADD45B
Column: MMI-122-948.nxml-TABLE_1-Gene_symbol

Genes (309): ZNF302 PGBD4 MTHFD2L IPMK ZBTB20 SPRTN ZNF200 PIF1 SH3BGRL2 KLF6 MEPCE C8orf48 AMIGO2 TSC22D2 SLIT3 H2BC17 DHFR2 ATXN1 ZNF485 PAGR1 FAM111B INTS5 PPP2R2C ZNF565 CTC1 FOXS1 ALKBH4 KCNJ14 TUBGCP6 PAOX KLHL28 NDST2 JAG1 ZNF287 ZNF501 GUCA1B UTP3 ZNF561 ZNF559 TBC1D13 CMPK2 PSKH1 TEF PHOSPHO2 HSPB8 ZNF283 IL7R CRHBP ZNF85 RHOB ZNF341 ZNF45 B3GNT5 TRIM58 HPS6 NACAD ZNF70 ANKLE1 GEN1 B3GALT6 ADGRL4 SETD6 ZNF181 SPMIP1 CXCL11 NOTCH2NLC RNASEL CLDN9 KBTBD4 GPHN CNTD1 ZNF691 PHF23 ZNF527 ERCC6 ADAMTS6 ARID5B ZNF300 ZNF223 SEPHS2 CPEB4 UMPS GPCPD1 DIPK2A ZNF33B CFH CCDC71 TAF6L NFKB1 TMC7 BAMBI H3C6 GPAT3 ZNF470 ZSCAN25 SNRNP35 FRZB KCTD14 ZNF33A PLPP6 ZNF780A NRIP2 ZFP82 SIX4 GALNT3 ZNF549 VCAN SLC3A2 ZNHIT2 MFSD2A ZFP3 ZNF613 DOLK HARBI1 RABGAP1L CCNF ZNF583 ZNF701 ZNF347 MLH3 RBKS IRF2BP2 ZNF813 IRX5 MID2 KDM8 OAS3 H3C10 ZNF124 IQCJ-SCHIP1 TBCC ZNF680 TADA2A PLAG1 GEMIN4 TOE1 MX2 BEST1 H3C15 UFSP1 USP18 ATP5MF-PTCD1 RBM5 ZC3H10 ZNF780B ZNF324B CDKN2AIP GCSAM MAP10 PGBD2 MOB3A CCDC8 C1S KREMEN1 BMP6 ZNF17 SMYD4 DDX60 KCNE3 PHKG1 OAS2 TRMT10C DIRAS3 ZSCAN32 ZFP36L1 ARL5B DGCR8 RBP4 AGAP9 ETS2 GRB7 ZNF43 SUOX MAMSTR ZNF764 CD200 IFT70A CFAP184 SIAH2 TYW2 NCAM2 METTL18 COG2 ZNF225 ACVR2B MTERF1 TMEM186 CEBPG STON1 ZNF530 NHLRC1 C9 ZNF595 EXOSC4 PNPLA7 CACNA1A MICALL2 ZSCAN22 PDK4 MGA FLVCR2 CXCL14 PHRF1 SH3RF2 EBI3 STARD9 VPS18 TIGD2 REL POLR3B BACH1 MTRES1 FAM222B MOCS3 CREB5 LAMP3 GSC DBR1 CCDC17 FAM217B PNPLA3 PCSK1N DENND2A ZBED5 NAMPT MT-CO3 DDX28 PRMT6 TRMT5 DYRK2 ANGEL2 LIMS4 WDR91 NABP1 ZNF696 ZNF624 ZC3H6 MX1 EXO5 HCLS1 CBX2 ZNF879 RGCC GNRH1 ZNF816-ZNF321P TGIF1 ZSCAN16 PEX11A MFHAS1 ZNF480 PALMD TBC1D3G IFI44L ZNF600 SRCAP SLC1A3 FADD GALNT12 P2RY11 FANCF CHAMP1 CCNP SPON1 GAA ZFP69 HDHD3 ZNF79 ZNF75A CYREN CEACAM19 RSPO4 ZNF488 TMEM102 MED7 SYNC ZNF257 DNAJC28 CAMK2B ELAC1 MCL1 SGK1 MT-CYB TMEM177 ZNF606 GEMIN7 ERICH5 LATS2 SERTAD3 SLC27A3 WDR5B C8orf58 KRTAP4-7 NT5DC4 PABIR1 ADAMTS15 ABCB6 ZBTB45 SLC2A13 SH3BGR SWSAP1 PILRB LIPT1 ZNF224 DLL3 ZNF543 THAP7 SNURF INKA2 RRS1
Column: MMI-122-948-s001.xlsx-Venn_iRBC_specific-Name

Genes (51): ZNF573 CYP27B1 FAM167A FBXO32 DAPL1 IL11 SMOC1 DDIT4L H4C14 KRTAP2-3 RASGRP1 IER3 RPS29 NPR3 LPXN SEMA5A FMNL1 RHEBL1 DIO2 SHISA2 MSX1 FAM43A GMPR CCDC3 CPA4 BOLA2 CSRNP1 NDUFC2-KCTD14 CDKN1C APLP1 PDE1C MAPRE3 MTLN PRUNE2 UCN2 OCIAD2 CEMP1 THBD SPOCD1 TFPI2 MEDAG TMEM132A METTL1 MT1F KRT7 MAGED4 COL4A6 RPSA2 SBSN SMOX STK32B
Column: MMI-122-948-s001.xlsx-Venn_niRBC_specific-Name

Genes (95): PPP1R10 APOLD1 FKBP4 AHSA1 MVD DNASE1 SLC6A9 SULT1A3 LRIF1 RSAD2 MIEF2 RAD50 CRELD1 HMOX1 ALG6 INSIG1 ATPSCKMT UBXN8 ZCCHC2 ST20-MTHFS MXD3 ABTB1 HSPD1 RHOJ INO80D KCNK6 MEIOB TP53INP2 NAA80 SMIM14 NOTCH3 PCF11 PRKAA2 DENND3 STX1B LDLR TIMP3 PPP1R35 AGTR1 ZGLP1 STIP1 SLC6A6 HSP90AB1 TMEM171 DNAJA1 RAB27B CDO1 TMEM79 HSP90AA1 RNF31 C2orf42 PLAT MANF COL5A3 PDCD4 GABPB2 EGR1 SPR HIC1 ABITRAM MT-ATP8 VARS2 PPID ADTRP NANP TGM2 SPC24 RHBDF1 ZC3HAV1 STYK1 ANGPTL4 EGFL8 RASSF7 WFS1 AFAP1L2 RASA4 COL27A1 IFIT2 CD248 POU3F3 TREX1 HSPA8 ITGA10 CITED4 PALM ITGA2 H1-10 RPF2 RAB43 TAFA5 XPNPEP3 CHORDC1 MVK ARHGAP11B FAM229A
Column: MMI-122-948-s001.xlsx-Venn_febrile_specific-Name

Genes (7): PIK3IP1 CYP1B1 H1-0 DHRS3 FASN HMGCS1 NRXN3
Column: MMI-122-948-s001.xlsx-Venn_niRBC-febrile-Name

Genes (79): HSPE1-MOB4 MACROH2A2 WNT16 TNFRSF11B ZNF784 MYLIP HPDL TRIB1 ABCA4 RAB3IL1 IGFBP1 TRIM61 PHGR1 SLC29A2 GDNF AGFG2 ERN1 IL26 HSPH1 TPD52 RASD2 PID1 SOCS3 CH25H SYT14 PRTG MBP CARD10 DNAJB4 HSPA4L ANKRD1 ENGASE TCEAL7 CSF2 CYP27A1 LZTS1 IMP3 KRT19 MRGPRF MCC DNAJB2 CYP26B1 CCDC121 LGALS4 TMT1A BNIPL CGAS TNFAIP6 INKA1 LFNG ARVCF PDGFRA CDC42EP2 APLN BEX2 THAP2 JAM2 ADM2 CBLB THNSL2 ADAMTS10 HLA-DPB1 TACSTD2 C1QTNF1 GPER1 TRIM62 PGF CRYAB TFF1 AIF1L HSPB1 RETREG1 TAGLN3 ABL2 SHROOM2 FRAT1 PDGFRB SERPINH1 TENT5C
Column: MMI-122-948-s001.xlsx-Venn_iRBC-febrile-Name

Genes (280): ACTC1 CD70 HTR1B H2AC6 PLEKHF1 NR4A2 VANGL2 LCMT2 FOLR3 AOC2 TIE1 KLHL24 PRRG4 GADD45G NAT1 H2BC4 OVGP1 PARS2 FAM171B VEGFC BST2 HDAC9 TSPYL2 ITPRIP INHBB C7orf25 RBM24 ISG20 DUSP6 FOXO1 HERPUD1 LDAF1 KLHL15 MAB21L1 RFX8 GDF15 HES7 HSPA5 SCG5 MT1X ZNF253 PIM1 CCN2 H2AC15 H1-4 IRAK2 CDKN1B ESM1 PCDH10 RASD1 CSF3 H2BC21 TSLP MXD1 H2BC11 HLA-F FHDC1 ZC3H12A G0S2 SERINC2 SERPINB2 H1-2 KLF11 H4C11 DNAJB9 TLL1 RELB HENMT1 PPFIBP2 CD40 PIM3 FDXACB1 FOSB KRABD1 ZNF518A GABARAPL1 KLF4 CPVL HELB SOD2 SELPLG LAMB3 TCIM SNAP25 SETMAR H2AC18 PER1 H2BC8 TLCD4 FAM120B CHMP1B CFAP58 CD274 PPP1R3C GATA2 ZNF786 APOE CCL5 CIART IL1B IL13RA2 KRTAP4-8 RND3 SESN2 ZFP36 TM4SF1 H2AC8 IL12A MEST SLC16A13 PTPRR INHBA RNF217 NAB2 BOLA2B LRATD2 ZBTB10 DACT1 NR1D1 MAFG STC2 HEY1 CEBPD RORA IRAG1 ALDH2 KLF9 DLL1 BEX4 GBP4 TINCR GADD45B H2BC9 HOXB2 NLRP2 PTP4A1 HLX AOC3 FZD5 DDIT3 LAG3 ISG15 LIF SAT1 IL20RB TMEM217 JUNB CRADD SPRY2 ICAM1 FOXF1 HES1 ZNF697 DNMT3B TXNIP IL1A GPR3 CHAC1 NPIPA7 TIPARP INPP5J N4BP2L1 RPL36A-HNRNPH2 SNORC MAP6D1 TCEAL9 STC1 PNRC1 ARID3B IFI6 SPP1 CCL3L1 MAFF PIGM ZNF132 KRT81 NFKB2 HERC6 MT1E H2BC26 KLF10 DDIT4 CDYL2 RIOX1 CREBRF HOMEZ VCAM1 NPPB MEX3B NCF2 RIBC2 KRT17 CTSS CTHRC1 ACTN2 NCOA5 PABPC4L RAD52 DUSP1 IRF2BPL KCNS1 DET1 BBC3 EREG CCL20 DLX2 BTG1 ID3 BCL6 HBA2 ID2 SLC2A3 SAMD4A H4C15 NFKBIA ADIRF LAPTM5 MAFK LMO4 CSPG5 ZNF804A BHLHE41 CXCL10 H2BC5 PDE4D IL32 ATP6V1C2 DUSP2 SYT1 H2AC25 MTUS1 PLA2G4A TRAF1 HYLS1 PHLDA1 FOSL2 GDF5 AVPI1 MMP2 HBB KIT PMAIP1 PIEZO2 KRTAP4-9 BCL3 ZNF853 IL6 ARRDC3 H2BC18 MMP25 BCDIN3D SNAI1 TRIB3 AQP3 SPECC1 HBA1 DUSP16 MSC NFKBIE YPEL2 ZNF100 ING1 OSR1 GADD45A ZNF107 IFI27 H2AC19 PLP1 KDM6B CCNO ZNF658 BHLHE40 ASDURF ZNF708 CLGN PPIF ARRDC4 TSC22D3 IKZF2 NFKBIZ
Column: MMI-122-948-s001.xlsx-Venn_iRBC-niRBC-Name

Genes (78): CLDN1 NR4A3 PLCXD2 MMP3 CXCL1 CXCL8 HSPA1B RGS2 RRAD BAG3 DUSP10 LAMC2 ERRFI1 BCL2A1 ZFAND2A DNAJA4 IER5 OTUD1 CXCL3 CD74 BIRC3 CXCL5 FOS FHOD3 ALDH1A1 CXCL2 ATF3 NFIL3 HBEGF ABCC9 SCD TBX3 DEDD2 S1PR1 CLEC3B C3 MAFB FILIP1L CCL26 SPRY4 TENT5A CLK1 WHRN UBC SPOCK1 CXCL6 CDK5R1 LCP1 RGS5 KBTBD8 MT1G CCL3 PCSK9 HSPA6 MT1M HSPA1L NOCT PPP1R15A DNAJB1 NFASC PPP1R3B SIK1 KLF5 PTGS2 MMP1 CD83 JMJD6 TNFAIP3 GRPR GEM COXFA4L3 ERBB3 SOX9 NR4A1 SOX4 C11orf96 HSPA1A AREG
Column: MMI-122-948-s001.xlsx-Venn_iRBC-niRBC-febrile-Name

Paper: PMC11658792
